Paper: PMC10316635 (part 5 of 6)
Gene lists read by software from the paper's tables and supplementary files (Rummagene). Names were converted to human gene symbols, whatever the organism studied; row order is not kept.

Column: 12885_2023_11095_MOESM5_ESM.xlsx-del_genes_conf_99-17p13_3
Caption: Supplementary Material 5
Genes (1108): TUBD1, PDE6G, PER1, NAA38, LGALS3BP, NEK8, RUNDC1, AURKB, CTDNEP1, ITGAE, RPRML, ENGASE, UBTF, USP6, ZNF652, VAMP2, ACAP1, ATXN7L3, SEC14L1, TAF15, BIRC5, CANT1, NTN1, BLTP2, NPEPPS, ACOX1, SLC47A2, TRIM37, TBC1D3, KRTAP17-1, OMG, AARSD1, WSB1, STRADA, TTC19, TSEN54, KRTAP3-1, TLK2, DHRS7B, TRAF4, NPB, COX11, GGNBP2, CCL14, ADPRM, MFSD11, ABHD15, GAA, SLC38A12, POLR2A, GRN, DNAI2, LPO, AANAT, TMC6, KPNA2, APPBP2, SLC35B1, PMP22, OR3A3, AXIN2, PIPOX, PCGF2, DUSP14, TVP23C-CDRT4, ACACA, SPEM2, CHRNE, RASL10B, TAC4, FBF1, CBX4, FLOT2, PIRT, CHCT1, TMEM100, EFCAB5, CALCOCO2, RAD51C, TOM1L2, ATPAF2, SGSH, ZNF624, HSF5, ORMDL3, SMIM5, PDK2, FLII, ASGR2, MPP3, XAF1, MMP28, HIGD1B, QRICH2, SPATA32, CCL23, PLXDC1, NT5M, CPD, FZD2, LGALS9B, SLC46A1, INCA1, SMCR8, DRG2, TMEM220, CUEDC1, CD7, CASC3, PNPO, ZSWIM7, MAP3K3, KRTAP9-2, CDC6, CLDN7, NPTX1, PGBDF, LHX1, EIF5A, SLFN5, SLC2A4, SACK1G, SKAP1, CRHR1, CDC42EP4, CTNS, CHMP6, CCL7, RAP1GAP2, ITGA3, SP2, BRCA1, TEKT1, CISD3, KRTAP1-1, EPX, ARSG, ZNF594, SMARCE1, CNP, CSHL1, NHERF1, KRTAP2-4, WNT9B, TMUB2, CCL15, HEATR6, KRT27, CNTROB, MRPL45, EPOP, OR1E2, ARHGDIA, KRTAP4-3, BCL6B, RAC3, COL1A1, NUFIP2, CCDC43, ENDOV, HAP1, ZNF286A, DNAH2, TIMP2, SLC13A2, SRCIN1, KAT2A, HROB, MTMR4, SLC25A10, SMTNL2, CHRNB1, ABCA8, KRTAP2-1, CD300LG, ZACN, TRIM25, EFCAB3, PHF12, RECQL5, UBALD2, STAT3, SSH2, CCDC42, FAM171A2, G6PC3, DUS1L, ITGA2B, CDK3, SLC25A11, LASP1, ALDH3A2, ST6GALNAC1, KCNJ2, LRRC59, DYNLL2, TNFAIP1, JPT1, CYTH1, GHDC, WFIKKN2, MMD, TBC1D3B, SLC26A11, LYZL6, CDK12, GPATCH8, PTRH2, AKAP1, APOH, CORO6, LYRM9, SAMD14, PIK3R6, KRABD2, CD300LB, METTL2A, RPAIN, SDK2, CRK, ERAL1, HOXB8, TLCD2, OR1D5, FN3KRP, TLCD1, DCAF7, MEOX1, HNF1B, FTSJ3, PPP1R27, GALR2, ZPBP2, MPDU1, UBE2Z, GNGT2, TSPAN10, KCTD2, MGAT5B, KRT25, SUPT6H, SPAG5, SHPK, KRT16, WNT3, KRTAP4-6, TP53, COPZ2, RHOT1, IFT20, SLC4A1, SNX11, KRT20, HEATR9, YPEL2, NACA2, MYH2, HEXIM2, ARL17B, P4HB, AIPL1, SSTR2, NR1D1, ABR, RPL23A, KRTAP4-11, SCN4A, RGS9, PRPSAP1, KRT28, P3H4, GLTPD2, CCL8, MYH8, CYB561, EIF4A3, EMC6, PSMC5, KRT23, SEPTIN4, OTOP3, HOXB4, PITPNC1, MYOCD, C17orf67, TM4SF5, ALOX15B, TUBG1, GRB7, KRTAP3-2, RNFT1, LGALS9C, RASD1, KRTAP3-3, MARCHF10, TRPV1, PRR29, NME1, KRTAP1-5, SPMAP1, ZNHIT3, ALDOC, KRT17, ANKFY1, RAB40B, EVI2B, SOX9, TBCD, RAMP2, MAPK7, SIRT7, MIS12, MYH4, TMEM132E, SLC25A19, GP1BA, PITPNM3, SLC16A3, STARD3, ATP1B2, TBC1D16, BAIAP2, FOXO3B, TNFSF13, METTL16, ELP5, OSBPL7, ARRB2, XYLT2, ZZEF1, CTC1, KRTAP4-1, PEMT, LRRC37A2, RPL23, RPL19, B4GALNT2, OR4D2, EVPLL, P2RX5, PLD2, KANSL1, PLCD3, BACC1, DNAJC7, HOXB13, NLK, GPR142, PRPSAP2, OR1A1, SPNS3, ULK2, ACLY, CEP95, TOB1, MAP2K6, ARMC7, KLHL11, SEZ6, NDEL1, CSH1, SLC35G3, C1QBP, LGALS9, FNDC8, VMA12, ITGB3, NF1, CNTD1, CCL3, ARL16, UBE2G1, ICAM2, STXBP4, CYGB, SLFN12L, TMEM95, NOTUM, VCF1, MRPS7, MXRA7, MYADML2, WDR45B, KRT32, CENPV, KRTAP4-7, SYNRG, SLC16A13, HOXB2, SMARCD2, DCAKD, NME2, RSAD1, FSCN2, TNK1, SENP3, ASB16, HLF, MAPT, CCL5, TRAPPC1, GSDMA, PCYT2, FBXW10B, PIMREG, CCDC47, CCR10, RDM1, MINK1, GAST, TEX14, TBKBP1, RNF112, RNASEK, KIF18B, KCNH4, DHRS11, LOC728392, NGFR, MED24, SLC43A2, SDF2, MYBBP1A, SLC52A1, MIEN1, EPN2, MRPS23, GRIN2C, ARHGEF15, SUZ12, COG1, RNF167, RPS6KB1, CYB5D2, ST6GALNAC2, SRSF1, GRAP, PITPNA, SLC25A35, CARD14, CCL4L2, GDPD1, HOXB9, RSKR, DBF4B, PEX12, CCL11, TNFRSF13B, SRR, BRIP1, KRT36, DRC3, STAT5B, ENPP7, NUP85, SEPTIN9, CASKIN2, THRA, CYB5D1, GGT6, ARHGAP23, ACTG1, KRTAP4-4, HSPB9, MAP3K14, SARM1, KRTAP4-9, TP53I13, PSMB6, ODAD4, ODF4, HOXB6, RBFOX3, TMEM92, CACNB1, SLC16A6, SYNGR2, AP2B1, KPNB1, DLX4, ALOX12B, RAPGEFL1, HGS, BCAS3, SGCA, GFAP, PRAC2, CCL13, KRTAP4-2, KRTAP4-8, MYO19, MYO15B, NOG, TBC1D3H, DNAH9, ITGB4, INPP5K, KRT35, RAD51D, SPAG9, ARL17A, PHB1, CAVIN1, OR4D1, AFMID, RNF43, EFTUD2, GAS7, KRT14, CCL1, TBX4, GAS2L2, NCOR1, GOSR1, IFI35, ANAPC11, COPS3, DERL2, SLC38A10, EFNB3, PIGL, KRT40, MIF4GD, LRRC45, CDC27, KRT39, FAM20A, DHX8, HIC1, SPACA3, TMIGD1, OGFOD3, NT5C3B, B9D1, TRARG1, SLC16A11, ALKBH5, KRT12, SLFN14, CFAP52, OXLD1, P2RX1, CYBC1, TTYH2, MNT, BORCS6, SCO1, IKZF3, C1QL1, VTN, PGS1, HS3ST3A1, ADAP2, NOL11, FBXO39, RHBDL3, YBX2, MILR1, DPH1, SHBG, GJD3, ASIC2, CACNA1G, MYH3, OR1A2, TEFM, GEMIN4, SGSM2, ABCA6, NPLOC4, PSMD12, MYO15A, SRSF2, PFN1, KRT33B, PLD6, TLCD3A, LRRC37A3, OR3A1, ZNF287, GLOD4, UTP18, CLTC, ZBTB4, SMG8, SLC16A5, TVP23B, MED9, KRTAP2-2, VMP1, GJC1, MBTD1, COASY, NEUROD2, CACNG5, TNFSF12, PECAM1, SOCS7, MCRIP1, NSF, RHBDF2, WIPI1, ERBB2, MYL4, PPP1R1B, TMEM11, TMEM94, MRC2, ATP2A3, EIF4A1, CBX2, OR3A2, NOS2, ZNF18, ACSF2, PFAS, GH2, KCNH6, HEXIM1, ARHGAP44, PSMD3, HOXB3, DUSP3, KRTAP4-12, CA10, MYH13, MRPL12, PSMD11, SPEM1, PPM1D, CDRT15L2, TBX21, LMTK1, CDRT4, RNF135, RPL26, SP6, SCPEP1, FAM117A, MEIOC, MRPL27, CCDC137, SREBF1, MRM1, GIT1, CCDC57, NLGN2, SLC47A1, GH1, PSME3, ANKFN1, FOXK2, CCL3L3, USP22, RFNG, TMEM107, NLE1, MPO, SRP68, SPHK1, MRPL58, RAB37, FGF11, MED13, LRRC75A, OR1D4, TMEM106A, MYH1, OR1D2, UNC13D, PYCR1, DVL2, CCL16, BHLHA9, SAP30BP, PRKCA, MAP2K4, LIMD2, RPL38, WSCD1, TACO1, GPS2, KRT33A, HOXB1, KRTAP9-8, TMEM101, C17orf75, NXPH3, USP36, GABARAP, PCTP, KRTAP9-9, OTOP2, LUC7L3, KRT13, VMO1, NARF, RCVRN, GLP2R, C17orf58, INTS2, SLC35G6, WDR81, GUCY2D, ZFP3, VAT1, SMYD4, STH, FMNL1, DHX58, ACE, GRAPL, NMT1, SPNS2, KRTAP16-1, TANC2, SLC13A5, PPP1R9B, C17orf107, MRPL38, PIGW, RAB5C, GID4, TMEM256, PSMC3IP, UBE2O, WRAP53, NLRP1, PRAC1, KCNJ16, TRIM65, EIF1, UBB, KIAA0753, SMURF2, RPA1, TOP2A, ATAD5, SLC6A4, KDM6B, DHX40, SEBOX, KRT31, NSRP1, HASPIN, FBXW10, CA4, SPPL2C, ZNF385C, TEX19, FBXL20, NAGLU, TK1, SERPINF1, NKIRAS2, DHRS7C, MRPL10, MRM3, KCNJ18, PRPF8, KCNJ12, RNF222, GPR179, BPTF, CD300A, ASPSCR1, SCARF1, PVALEF, SAT2, FOXJ1, KLHL10, LLGL2, PSMB3, TMEM102, CFAP97D1, DGKE, ATP5MC1, NXN, SNF8, AMZ2, ANKRD13B, KRT10, FADS6, NCBP3, CCL2, FDXR, EVI2A, TEX2, KAT7, TUBG2, MAP2K3, VPS25, CLEC10A, RANGRF, ZNF207, COA3, ERN1, UTS2R, GPRC5C, FLCN, KRTAP1-3, VEZF1, G6PC1, VPS53, TBC1D3G, IGF2BP1, CAMKK1, BTBD17, SPATA22, BECN1, TMEM235, TOM1L1, STAC2, SERPINF2, DHX33, SHISA6, ADAM11, NAT9, ZMYND15, HEXD, NME1-NME2, EME1, C17orf100, MYO1D, COPRS, PHF23, SUPT4H1, CHAD, KIF2B, BAHCC1, ABCA5, SPDYE4, UTP6, MFAP4, KRT26, CCDC144A, MYCBPAP, SPOP, GNA13, HES7, ELAC2, CAMTA2, SLC25A39, LLGL1, CDK5RAP3, PGAP3, RAB34, CXCL16, PRKAR1A, TAOK1, TEPSIN, USP32, GCGR, PRR11, MSL1, UNC45B, SLFN12, PPY, DLX3, PPM1E, ARHGAP27, LRRC46, RFFL, WIPF2, RFLNB, EFCAB13, ALOX12, UNK, ABI3, KRTAP9-1, MED1, MYO18A, PLEKHM1, METRNL, EZH1, ABCA10, TRIM16, CEP112, PLEKHH3, ALDH3A1, KIF19, SECTM1, PROCA1, USP43, DNAH17, DCXR, HOXB7, CHD3, RPTOR, IGFBP4, METTL23, AATF, SCIMP, MLLT6, TEKT3, GRB2, HELZ, TMEM98, C17orf78, DOC2B, CCL4, PAFAH1B1, ALOXE3, CDRT15, SOCS3, MTNAP1, EVPL, AKAP10, CWC25, LRRC37A, SUMO2, TBC1D3C, ZNF232, FKBP10, WNK4, SLC5A10, ACADVL, ENO3, GOSR2, TMC8, CD300LF, COIL, TBC1D28, SLFN13, HCRT, TBC1D3F, NFE2L1, MPP2, KCTD11, FAAP100, GALK1, PRCD, GSDMB, KRT34, GPS1, RUNDC3A, KRTAP9-4, CCT6B, MYO1C, ANKRD40, RAI1, PIK3R5, ETV4, TXNDC17, CCL18, ACBD4, NAGS, TBC1D26, SMG6, JMJD6, HS3ST3B1, PIGS, PYY, MED11, ZNF750, FAM222B, MED31, RABEP1, DHRS13, PRR15L, YWHAE, PELP1, KRT15, FBXO47, RTN4RL1, FOXN1, DDX5, RND2, SLFN11, STX8, COX10, CRLF3, PIP4K2B, ASPA, HDAC5, CSF3, SPAG7, POLG2, OR1E1, RILP, JUP, AOC3, OVCA2, TNFSF12-TNFSF13, ABCC3, CD68, QTGAL, MIEF2, TIMM22, SOX15, KRT38, SPECC1, SLC39A11, MAFG, BLMH, ATP6V0A1, EXOC7, ZNF830, TRIM47, KSR1, H3-3B, IL40, ARL5C, RPL27, CBX1, SKA2, NBR1, CCL4L1, KRTAP9-3, HID1, TNS4, KRT9, FN3K, KIF1C, POLDIP2, CDR2L, CDK5R1, CD79B, CPSF4L, DNAAF19, SCRN2, CNTNAP1, CACNG4, DDX42, NATD1, CCL3L1, NUP88, LIG3, TCAP, STAT5A, LRRC37B, MPRIP, CBX8, MYH10, TAX1BP3, SHMT1, PHOSPHO1, TMEM97, PLSCR3, TEN1, RAB11FIP4, TADA2A, RPH3AL, NT5C, NDUFAF8, EPN3, HSD17B1, LIAT1, GIP, RARA, RNF157, ABCA9, KRT19, TSR1, ASGR1, TBX2, TOP3A, CCDC40, KRTAP4-5, KRT37, RNF213, USH1G, ATP5PD, HOXB5, ADORA2B, TRPV2, OR1G1, ERLN, WBP2, ARL4D, CACNG1, TRPV3, MKS1, CD300C, RETREG3, DDX52, SPATA20, CCR7, PNMT, UNC119, KRT24, LRRC3C, CSNK1D, CRYBA1, MLX, ALOX15, FXR2, TNRC6C, CD300E, GGA3, TSPOAP1, MSI2, KRT222, CD300LD, NEURL4, C1QTNF1, MFSD6L, FASN, TMEM88, CSH2, ANKRD40CL, ALYREF, LSM12, AOC2, SOST, KCNAB3, DLG4, TTLL6

Column: 12885_2023_11095_MOESM5_ESM.xlsx-del_genes_conf_99-2q37_3
Caption: Supplementary Material 5
Genes (1184): HIBCH, HDAC4, AMMECR1L, NMUR1, AGBL5, C1D, PNKD, CFLAR, IL36A, GPR45, PSMD1, TYW5, PHOSPHO2, TMEM169, RTKN, CATSPERT, ADRA2B, VRK2, PAX8, CCDC121, SNORC, MAP4K4, AGAP1, REG1B, AUP1, ITSN2, KLF11, TANC1, RFX8, RAPGEF4, MOB4, DTNB, STAT1, SNTG2, ZNF2, ARL5A, ADI1, PLEKHM3, TTN, SLC9A2, SEPTIN10, TGFA, INPP5D, DAPL1, HES6, PPP1R21, EDAR, TSPYL6, LRPPRC, ACYP2, REG3G, TTC31, GPR75-ASB3, MAB21L4, METAP1D, POLR2D, PXDN, GDF7, FBLN7, ABCB11, RABL2A, ZAP70, OR6B3, ANXA4, TMEM237, CCDC141, GPR35, BCS1L, CALM2, EIF2AK3, PSME4, GIGYF2, PLCL1, ATG4B, D2HGDH, VAMP5, ANKZF1, ACKR3, GAL3ST2, LYG1, TIGD1, TUBA4B, LIPT1, SMC6, DUSP11, OXER1, PPIG, RFTN2, DOCK10, CFAP36, SP5, KANSL3, CHRNG, SLC1A4, NIFK, LCLAT1, QTMAN, CCDC142, FIGLA, TTC21B, PRR30, GPBAR1, ATL2, RGPD1, FRZB, PLCD4, TNFAIP6, PUM2, BARD1, POTEE, LONRF2, MRPS9, ITGB1BP1, POLR1A, SP140L, ZNF638, CEBPZ, CIRSR, UPP2, XPO1, PUS10, C2orf78, CCDC150, ADGRF3, PTMA, PTCD3, TRIB2, WDFY1, CYP27A1, COMMD1, C2orf76, CDK5R2, CLHC1, EGR4, DHX57, ZNF142, QPCT, BCL2L11, NFU1, UGT1A8, CD8B, CRIM1, PRLH, SERPINE2, MRPL44, SERTAD2, SLC20A1, FN1, ALMS1, RBMS1, C2orf68, ARL6IP6, CNNM3, MYL1, MTIF2, GPR148, ITM2C, WIPF1, NLRC4, FBXO11, CYS1, STK11IP, NEU2, HSPE1-MOB4, BMPR2, B3GNT7, EXOC6B, STPG4, SANBR, PAX3, OBSL1, EML4, TFPI, FAP, TRMT61B, POLE4, TRIM43, C2orf80, ATP6V1B1, EPHA4, ICOS, CSRNP3, WDR35, GNLY, CCDC148, COPS9, METTL21A, CYP1B1, ICA1L, MZT2B, CHAC2, TRIP12, KCNG3, GBX2, PDCL3, COL3A1, SMYD1, SESTD1, PLGLB2, NUP35, SLC66A3, MRPL19, OTOS, TSGA10, KCNE4, SH3RF3, YIPF4, TRIM43B, ARMC9, UBXN4, KLHL30, DNMT3A, INPP4A, PLEK, HS1BP3, HOXD8, VAX2, ZNF385B, ITGB6, RESP18, SLC23A3, CCT7, AQP12A, MREG, UBR3, NPHP1, SUCLG1, PTH2R, SLC4A1AP, LANCL1, MYCN, RBM44, PCYOX1, LBH, SPAG16, GALNT5, KRTCAP3, NR4A2, CHMP3, STRADB, PGAP1, MSH6, RETSAT, LY75-CD302, PPM1B, PREPL, IL1RN, MSGN1, SOCS5, IL18R1, TMEM214, SLC4A5, NRBP1, CFAP65, SATB2, UGT1A9, SLC25A12, GPR39, ORC4, MARCHF4, FHL2, PPM1G, SOWAHC, SH2D6, EPCAM, CNRIP1, CNGA3, CPSF3, SLC30A6, TMEM198, RETREG2, KIF1A, GALM, GMCL1, BZW1, TUBA3E, RHBDD1, IL18RAP, VIT, FAHD2A, FAM110C, CPO, OTOF, UGT1A7, MERTK, RGPD6, MTX2, CRYGB, EN1, LRRTM4, FABP1, ABCG5, DAW1, TOGARAM2, GEMIN6, RHOQ, PNPT1, TTC7A, CCL20, MLPH, ACADL, GULP1, ZNF514, AGPS, CAPN13, OSGEPL1, ACTR1B, SLC67A2, SNRPG, GLI2, IL1A, BOLA3, SCLY, SLC38A11, RAB1A, TEKT4, SCN1A, NCKAP5, KCNJ3, RTN4, GFPT1, CYTIP, MCFD2, CALCRL, STAM2, UGGT1, PREB, ANKAR, CD302, LRRFIP1, DPYSL5, AKAP19, TPO, OR6B2, RPE, BOLL, NHEJ1, IHH, ITPRID2, CHPF, FARP2, ABCG8, SULT1C3, MTERF4, SULT1C2, HADHB, IFT54, TRPM8, POTEF, CDC42EP3, SLC30A3, TEX261, HEATR5B, HTR2B, EHBP1, RANBP2, NOTO, ANKRD23, GLB1L, KCNS3, KCMF1, ANKRD30BL, KCNH7, GPN1, SF3B6, GMPPA, PDE1A, RAB10, CRYGD, TRAPPC12, CENPO, AAMP, LRP2, NEB, ORMDL1, TTC27, RAB17, TNS1, NCKAP1, EIF2B4, ZFAND2B, VMA22, FAHD2B, LYPD6B, GAD1, SPRED2, LNPK, CFAP210, HADHA, CCDC74B, OLA1, RAB11FIP5, ACVR2A, MOB1A, RAB3GAP1, RMND5A, FMNL2, NABP1, LCT, AP1S3, HOXD12, IRS1, ANKRD36, CHST10, AMER3, OSR1, NOP58, ITGA4, MAP3K2, CASP8, PJVK, MOGAT1, PDIA6, TMBIM1, PASK, GPD2, SH3BP4, CCDC74A, EHD3, PCARE, MYO1B, HNRNPLL, SOX11, DRC11, MFSD2B, TMEM185B, TUBA3D, VWA3B, KCNF1, TMEM182, LHCGR, HSPE1, CFAP221, MPV17, CHN1, ITPRIPL1, FBXO36, RND3, EFHD1, ANO7, LDAH, SCRN3, HOXD9, KCTD18, DNAJC27, RBM45, GLS, EIPR1, STARD7, DOK1, SPEG, HYCC2, HAAO, R3HDM1, TIMCC, CAB39, VWC2L, ATIC, SP3, RNASEH1, UCN, FAM228A, ARL4C, ARPC2, DARS1, NOL10, GCC2, NTSR2, NAB1, TMEM163, HNMT, MYO3B, MATN3, FZD5, KDM3A, TMEM150A, LRP1B, THADA, NGEF, TMEM127, CFC1, NRP2, SIX3, GPAT2, MDH1, DHRS9, KCNJ13, PTPN4, DUSP28, CPS1, IL33R, PHOSPHO2-KLHL23, LIMS1, CYP26B1, MTLN, HOXD10, SP100, KIF3C, GTF3C3, SPMIP9, CACNB4, NMS, EPB41L5, MBD5, ROCK2, RAMP1, IL38, CIB4, LYG2, WDR33, CIMIP5, TLK1, PRKRA, PDE6D, NEU4, CAPG, CDK15, ZC3H15, PRKAG3, MFF, CAPN10, GAREM2, GCG, ODC1, ECEL1, SPATA31H1, CTDSP1, CNTNAP5, FANCL, FBXO48, DYTN, INO80B, HDLBP, ING5, ANKRD53, TTL, PCBP1, GTF2A1L, MARS2, TTC32, SNX17, NYAP2, NEMP2, ERLEC1, C2orf72, ATAD2B, MAL, COL4A3, SUMO1, FAM178B, ITGA6, PDE11A, GALNT14, RNF103-CHMP3, CENPA, CCNYL1, SP110, DNAJC5G, REL, MFSD6, STEAP3, PPP4R3B, MZT2A, PAIP2B, CYBRD1, IL1R1, CAD, B3GNT2, IGFBP2, CCDC88A, ST3GAL5, ANKRD36B, ZNG1B, TMEM131, ATOH8, FASTKD2, ERMN, AFTPH, MYT1L, ALS2, CXCR2, SLC5A6, SP140, DYSF, IL36RN, SCN9A, SEMA4F, SRD5A2, CCNT2, PRADC1, COLEC11, IL1B, HS6ST1, RGPD4, GKN1, AOX1, NEUROD1, VAMP8, ZNF804A, HK2, UGP2, POU3F3, TMEM17, SCN3A, SPDYA, HOXD11, MBOAT2, STON1-GTF2A1L, PROM2, PARD3B, UBXN2A, RGPD5, GPR75, DEMA1, REG1A, ORC2, LTBP1, OSBPL6, FAM124B, ERBB4, ZNF513, UGT1A5, NT5C1B-RDH14, SSB, CYP20A1, CGREF1, IGFBP5, ZC3H8, STK39, PPP3R1, ZNF512, ACVR1, SPC25, PRR21, ARHGAP15, CDKL4, MYO7B, RPS7, RAPH1, MAT2A, BIN1, SCG2, THNSL2, ZSWIM2, KANSL1L, SCN2A, DNAH7, IAH1, PRKCE, MGAT5, PEX13, CIAO1, RBM43, GCFC2, SLC11A1, TGOLN2, IL36G, EFR3B, ASAP2, SNRNP200, STAMBP, TSN, KIDINS220, GKN2, TIA1, MOGS, RPRM, LMAN2L, WDPCP, OTX1, HNRNPA3, PLA2R1, SMARCAL1, CD207, GALNT13, DNAH6, DQX1, ARID5A, NEURL3, CCDC93, IL36R, DUSP19, SFXN5, CLK1, HOXD4, SULT6B1, MORN2, PLEKHH2, ST6GAL2, CLEC4F, NOSTRIN, EFEMP1, ADAM17, MEMO1, C2orf66, METTL5, NIF3L1, PCGF1, EMX1, CIMIP6, COPS7B, SLC39A10, IFT70A, DPP10, NCK2, GYPC, PLEKHB2, MPP4, HAT1, NDUFB3, MDH1B, FEZ2, ELMOD3, MRPL53, REEP1, IFIH1, ACMSD, ZEB2, CEP68, SLC3A1, FKBP1B, BBS5, GCKR, INHBB, ERCC3, COL5A2, ALPG, KRCC1, POLR1B, ACTG2, TGFBRAP1, COX5B, KCNK3, LOXL3, IL1R2, SIX2, GGCX, UBE2F, ASPRV1, TEX44, PLB1, LIMS3, MAP3K19, LRRTM1, ANAPC1, CFC1B, TMEM37, STK36, CMKLR2, ATF2, COA5, NPPC, DPP4, PIKFYVE, NDUFS1, RPIA, IDH1, TMEM177, CREB1, PRKD3, BUB1, SMPD4, NAT8, YWHAQ, LYPD6, RAD51AP2, SLC40A1, RUFY4, CDCA7, XDH, CERKL, BOK, ABHD1, ADD2, FER1L5, PPIL3, ASB3, NRXN1, PLEKHA3, CCDC85A, YPEL5, CYP27C1, ECRG4, TTLL4, SUPT7L, EIF2AK2, DTYMK, CRIPT, AGXT, CHRND, TBC1D8, WDR75, ANKRD44, LBX2, RPS27A, SCTR, PELI1, MALL, IFT172, CD8A, MCEE, KHK, TMEM178A, ANKMY1, DNAAF10, EPC2, USP37, INO80D, RGPD8, BCL11A, ATP5MC3, COX7A2L, MAPRE3, RGPD2, SDC1, EEF1B2, PKDCC, RBKS, FSIP2, FBXO41, ASNSD1, VSNL1, MPHOSPH10, TRAK2, PTPN18, KCNIP3, C2orf15, FAM161A, SMYD5, ASIC4, XIRP2, PTRHD1, SPAST, FZD7, RASGRP3, MTHFD2, SEMA4C, RHOB, NUCLEOLIN, KCNK12, GTF3C2, KIF5C, TAF1B, EML6, PKP4, MEIS1, PPP1R7, CRACDL, RAB6D, THUMPD2, KLF7, SLC8A1, USP40, LPIN1, GREB1, TP53I3, ATP6V1C2, CRYBA2, INHA, RPL37A, FOXN2, CCDC138, HTRA2, TRABD2A, DGKD, RDH14, PLGLB1, UGT1A1, POMC, CTLA4, ILKAP, APLF, ZFP36L2, CRYGA, CRYGC, PSMD14, BAZ2B, DDX18, CD28, FLACC1, NT5C1B, GORASP2, EVX2, PRSS56, ESPNL, DNAJB2, MRPL30, M1AP, STRN, SLC4A10, MCM6, FAM117B, SFTPB, NCAPH, MAP3K20, FNDC4, SRBD1, TANK, CLASP1, UGT1A4, RRM2, STK25, NPAS2, DNAJC10, CNPPD1, SPOPL, ZRANB3, IMMT, LGALSL, SPHKAP, C2orf81, WBP1, CWC22, CREG2, ACSL3, MRPL33, THAP4, DYNC2LI1, RALB, MTA3, METTL8, SLC4A3, THSD7B, UGT1A3, SLC16A14, ACTR2, STAT4, UNC80, AQP12B, WDSUB1, CHRNA1, C2orf42, STK16, COL6A3, ASB18, TXNDC9, MAP2, CXCR4, GEN1, SOS1, SLC5A7, SLC35F5, DUSP2, RNPEPL1, NMI, TCF23, CAVIN2, EVA1A, REG3A, GPATCH11, CATIP, LIMS2, TMSB10, ATG16L1, DLX2, CARF, AAK1, GRB14, NBEAL1, ZC3H6, CIMIP2C, SNED1, INPP1, COL4A4, C2orf69, SAP130, PDCD1, C1QL2, PIGF, PTPRN, MRPS5, DCTN1, WDR43, DPY30, UBE2E3, MMADHC, ZDBF2, SPP2, SNRNP27, RNF149, LY75, KLHL29, MITD1, CXCR1, GPC1, SAG, ACP1, TRIM54, ALK, ARHGEF4, G6PC2, EIF4E2, SULT1C4, ABI2, NDUFAF7, DDX1, KLHL41, MAP4K3, RMDN2, MXD1, IL36B, MSTN, USP39, TSLIG2, KLHL23, FSHR, DCAF17, TPRKB, TMEM87B, ASB1, CCT4, CUL3, LRATD1, SPR, REV1, DLX1, CERS6, NDUFA10, SPATS2L, COQ10B, PDK1, UNC50, E2F6, TLX2, DES, GPR17, NCOA1, SELENOI, PSD4, RPL31, CMPK2, WNT10A, UGT1A6, GCA, RGPD3, ATG9A, B3GALT1, TWIST2, FARSB, ANTXR1, DYNC1I2, FOXI3, SPTBN1, NBAS, COBLL1, SF3B1, USP34, INSIG2, RNF25, UGT1A10, PPP1R1C, PROKR1, SP9, IL37, CAPN14, ABCA12, UXS1, ATRAID, ACTR3, MARCO, FIGN, EMILIN1, TCF7L1, FASTKD1, RIF1, MGAT4A, ASTL, CHCHD5, ARHGEF33, ADAM23, ID2, ETAA1, GRHL1, EIF5B, FAM171B, BMP10, DIS3L2, IWS1, FOXD4L1, LAPTM4A, ADCY3, OST4, CNNM4, RSAD2, DNER, DGUOK, BIRC6, TMEFF2, XRCC5, TET3, GPR155, DRC1, FOSL2, IKZF2, SFT2D3, RNF144A, NAGK, SH3YL1, SPATA3, PROC, ALPI, STON1, ALKAL2, TUBA4A, SGO2, VIL1, CKAP2L, HECW2, FTCDNL1, HOXD1, GALNT3, CLIP4, TFCP2L1, ACOXL, EPAS1, TM4SF20, ASXL2, MARCHF7, PMS1, ALPP, TNP1, AFF3, HJURP, RAB6C, WDCP, HPCAL1, TSLIG3A, ARHGAP25, GPR55, CASP10, STK17B, CAMKMT, RNF181, KYNU, AGFG1, ANKRD39, NFE2L2, ALLC, PER2, CTNNA2, PAPOLG, ITGAV, SGPP2, FKBP7, VPS54, SLC9A4, ACVR1C, TACR1, CNOT11, WDR54, SRSF7, ABCB6, PID1, COPS8, HSPD1, ATP6V1E2, MSH2, SCN7A, PECR, PFN4, WDR12, BABAM2, WNT6, IMP4, DBI, SLC35F6, PNO1, PPP1CB, SLC19A3, CYRIA, RNF103, MRPL35, HOXD13, FEV, NXPH2, HOXD3, TBR1, TMEM18, PRPF40A, DNPEP, LYPD1, APOB, CNOT9, FAM168B

Column: 12885_2023_11095_MOESM4_ESM.xlsx-genes_OCCC_all-Gene
Caption: Supplementary Material 4
Genes (1411): FUT3, DEPTOR, COMMD6, PPM1L, KPNA4, IFT88, SAP18, PTP4A3, PXDNL, MYO16, VPS4B, DNAJC15, CSMD3, CEP70, MIER2, PMAIP1, HPS3, NDRG1, LRP12, ATP12A, CRB3, SETX, SLAIN1, C8orf33, SLC7A14, PTX3, PDCD10, STMN2, ABCA7, ACTRT3, ENPP2, DZIP1, NTNG2, NUTM2F, LY6K, LRRC75A, SGK3, PRKDC, NPBWR1, NMNAT3, SKIL, CHD7, ZNF251, FBP1, KCNMB2, SLC35D2, ARMC8, ARL13B, SPSB4, ZIC2, NDUFA11, SCHIP1, FABP4, PHF2, SCEL, MTMR6, APC2, C19orf25, HGH1, ZNF250, TEX30, SLC33A2, SDCBP, NETO1, KATNAL1, ZBTB46, LPP, ZNF572, SPRY2, C8orf76, RIMS2, SERPINB8, C1QTNF9, PCYT1A, PRDM14, UBXN2B, ARGLU1, DCAF13, ZNF699, PLAG1, XPO4, POMT1, TCEA1, NCOA2, NTMT1, RFXAP, TERF1, CYRIB, SGCG, HSF1, TJP2, NIT2, ACAP2, FUT6, FSTL3, SETDB2, NUP188, LAMTOR2, MAPK15, VXN, PROSER1, DCAF4L2, ST3GAL6, GAPVD1, CDH17, GNA11, PMP2, SMCO1, KLHL38, PIP5K1C, TFG, TMEM68, TIPE1, TMEM70, RRM2B, CSNK1A1L, PTK2, KCNQ2, GNA15, DERL1, RAB27B, CLDN10, FILIP1L, ZNF77, SLC71A2, PRRX2, MEDAG, MOS, CKAP2, ALOX5AP, PRPF6, LRRCC1, SLURP1, TNFSF11, TRIM59, CCDC102B, PLK5, FBXO32, FZR1, PKIA, IMPA1, ERICH5, TPTE2, CBARP, PCSK4, TMEM252, CCDC68, CCNE2, RGCC, MCM4, PIGN, MLF1, ELOC, CPQ, POLR2E, KCTD12, MAMDC2, MBNL2, AP3D1, RPS20, SLITRK6, OLFM4, WASHC5, SCAMP4, PTPDC1, NCEH1, PDX1, MTFR1, KLF12, FBXO45, CLDN11, ZNF559, UCHL3, ZNF177, SDR16C5, PLIN5, CDK8, C3, CNDP2, ERCC6L2, DOLPP1, PTDSS1, SAFB2, MBP, SHISA2, TDRD3, PCDH20, COL22A1, MAL2, ZMAT3, ARL6, ZNF407, SI, SYBU, LRRC15, LRRC14, CD47, NFKBIZ, GADD45B, HHLA1, DOK6, NFATC1, FECH, TNFSF14, RNF168, LDHAL6B, P2RY1, CCDC70, CHRAC1, CPSF1, CYP24A1, RFC3, TBC1D31, IFT57, SIAH2, RECQL4, PKN3, SLITRK5, USPL1, FGD3, TM4SF1, ENDOG, SET, STK24, OTOL1, ONECUT3, STK11, SQLE, TLE5, BIVM-ERCC5, CDH7, MAB21L1, GPR15, SULF1, SPART, HS6ST3, SLC33A1, ANXA13, HNF1B, TOR1A, SUPT20H, NUDT15, MBD2, ANKRD46, SYNRG, AADAC, OR7G1, GMEB2, ANKRD24, TMEM259, GDAP1, UBL5, SHISA6, PPP1R42, INTS6, NUTM2G, C8orf82, SRMS, MED4, ZHX1-C8orf76, CACTIN, TONSL, S1PR4, SOHLH2, SERPINI1, CPA6, PRTN3, FAM120AOS, RHPN1, CFAP418, MTDH, LMNB2, LEKR1, PGM5, MED30, SLC52A2, LYNX1-SLURP2, PLSCR4, E2F5, MUC20, TRPA1, ASAP1, ERICH6B, ZNF704, SNX31, SSR2, CLDND1, ALG5, PABPC3, SNAI2, SERPINB7, HSD11B1L, NTAQ1, GMPS, ZNF16, MEX3D, SYT11, RXFP2, SCRT1, FNDC3A, WASF3, FNDC11, CLVS1, KHSRP, ATAD2, PPDPF, ZBTB7A, ATP13A3, KHDC4, CCNL1, ZAR1L, CAB39L, PSCA, MTBP, CPLX4, RIDA, CPOX, TLE2, MBD3L1, NBEA, SAFB, RNF6, SLC2A4RG, LY6H, ZIC4, SEMA6B, NEK5, P2RY13, CLRN1, TJP3, SEC62, PTBP1, UCKL1, TSPYL5, ENOX1, BARHL1, NME9, ZNF512B, SELENOT, MTSS1, LRRC8A, PLCH1, NPBWR2, DOHH, FOXH1, LRCH1, DPY19L4, UFM1, POLRMT, TIGD5, CCDC169, ZIC5, PLIN3, LMAN1, MBNL1, PPP1R16A, FZD6, RBM12B, OR7E24, PTK6, ARFRP1, EEF2, ESYT3, ATP6V0D2, RBM26, STOML3, C3orf80, BBX, MTUS2, GJB6, TNFRSF6B, NUFIP1, AMH, TRPS1, ANKUB1, GSTT1, ZNF516, DSCC1, ENY2, TRAPPC9, PRR22, KDSR, CA8, UBL3, RAX, EXT1, CSPP1, GRINA, POLR1D, SALL3, DRC9, COL14A1, CEBPB, CELF5, MC4R, C1QTNF9B, CCBE1, RPL35A, OBI1, TMEM71, RPS15, CDH20, ABHD13, TMEM74, TBC1D4, KPNA3, UBXN7, ASPH, OR5K2, MED27, FOXL2NB, JPH1, ABHD17B, LRG1, UBE2W, FXN, MRPL54, ZNF236, NXPE3, BCL2, SERPINB13, ENTREP1, HHLA2, ATP8B3, TEKTIP1, HAS2, MFSD1, NFIC, MME, B3GLCT, SNTG1, PIGX, RNF152, TRHR, OR5K1, ZSWIM7, RNF111, MCMDC2, LOC391322, SLC10A5, N4BP2L2, CEP97, GDA, CCNA1, REXO1, ZGPAT, SOX17, DNAJC5, DBR1, PRR23A, SERPINB10, TMTC4, ZNF782, FBXL6, PREX2, RNF126, CDX2, GRIN3B, IQCJ, UBE2V1, BTBD2, ZNF556, NALF1, ZFAT, OR5AC2, LRRC24, ZNRF4, TNFRSF19, SLC9A9, GGH, APOD, CD226, ZIC1, B3GALNT1, ZHX1, EXOSC4, RPL8, EEF1AKMT1, ELF1, UHRF1, SLITRK1, SPTSSB, P2RY14, MED12L, TSC1, ZNF696, IZUMO4, HMSD, DNAJC3, PEX2, RB1CC1, CFD, C9orf50, NCOR1, IGSF10, FGF22, SPATA16, TRPC1, MADCAM1, SMIM24, LPAR6, OXR1, C8orf34, ESRP1, MISO1, EMC2, ZC3H3, SF3A2, BARX1, THOP1, ZNF623, SLC25A23, KCNQ3, FLT3, RBFA, GPIHBP1, OPLAH, SAMD7, NEDD4L, WDR97, RPL24, SEMA6D, SACK1A, SERPINB3, YTHDF3, PIGZ, RAP2A, SERPINB4, XKR4, MRPS22, BIVM, SCRIB, PPDPFL, GRHL2, CHCHD7, OR5H1, CA1, BCHE, HSD17B3, FRY, ESD, RAB2A, SHD, TTF1, PDS5B, RSPO2, RTTN, LRRC34, SLCO5A1, MYBL1, PHC3, FAM216B, SLC30A8, OTUD6B, KCNB2, TBXA2R, RB1, DOT1L, TMOD1, FUT5, MRPL15, PABIR1, SIRT6, SLTM, MSC, FOXL2, MLNR, EFNB2, ZBBX, SLC46A3, SBSPON, EIF3E, GSDMD, ZNF266, MTRF1, EDNRB, SPOUT1, ADAT3, YWHAZ, FABP5, OR7G3, NRROS, SPACA9, FAM110B, PLSCR5, HSPA5, DGAT1, CFAP77, DDX52, DLG1, DDX31, EIF2A, NHLRC3, CABIN1, ZFHX4, ZNF517, NSMCE2, SLC25A15, TM4SF4, EBI3, AZU1, NECAB1, APBA3, SLC25A30, CPB1, DSEL, PAG1, CCDC122, MAP2K2, PEDS1-UBE2V1, UBQLN4, TRIM55, ONECUT2, PHYHD1, RNF17, KCNV1, APBA1, PHF11, ARHGEF2, MROH1, FOXO1, OC90, ADGRG7, DECR1, EIF3H, TIMM13, CLPP, TXNL4A, NCBP2, PLEKHJ1, METTL21C, NUDCD1, MYCBP2, DCBLD2, PRKACG, COPS5, ZBTB11, BAALC, CPA3, WNK2, RUBCNL, NDFIP2, OR5H2, OR1M1, SIAH3, SPATC1, C8orf89, ADHFE1, MYO1E, MICOS13, AZIN1, RRS1, CHST2, RAD21, SPATA13, CRAT, HTR2A, CTDP1, TRMT10C, AKAP11, RAP2B, KCNS2, TSTD2, DIPK2A, ARL14, FBXL3, CARD19, PYCR3, SUCNR1, ZNF57, KDM4B, ZFAND5, PIP5K1B, PRR20E, TUBA3C, SMC4, LINGO3, COG3, PXYLP1, PAN3, RASL11A, SMIM2, VWA8, OR5K3, TSC22D1, LY96, SEMA4A, IER5L, CLN5, CYP11B1, CTSV, PARP4, NRBP2, IFT80, DIRAS1, MYC, MSTO1, ZER1, CPB2, SLC25A41, TTPA, HMG20B, ZDHHC19, EPSTI1, RTEL1, IQCJ-SCHIP1, PLSCR2, GHSR, RPL7, GML, ACOD1, RAB25, SERPINB11, PRR20A, GABRR3, PPP6C, MMP16, TMIGD2, FNDC3B, PRR20D, RDH10, TSNARE1, LYPD2, MZT1, VEPH1, POU4F1, PCMTD2, TRIM13, CYC1, WDR53, CEP19, HES1, SOCS6, AGTR1, CENPP, GDF6, CRH, MBD3, ALKAL1, DPP9, LYN, NALCN, PARD6G, MKNK2, PCCA, C9orf85, TM4SF18, GLI4, SNTB1, SERPINB5, PKHD1L1, TIPARP, LATS2, FSD1, NINJ1, MPND, ACSBG2, TYW2, ZNF510, PTGR3, NARS1, AGO2, ATP8A2, SAMD10, DZIP1L, CATSPERD, EFR3A, STXBP1, C20orf204, SPPL2B, LRRIQ4, PIBF1, ERCC5, GTF2F2, MYDGF, U2SURP, ARFGEF1, MISP, MECOM, ZNF34, TXNL1, SGTA, TNIK, ALCAM, CSNK1G2, SHOX2, MATN2, OR7D4, THSD1, KLF9, PAQR9, USP20, POSTN, MIDN, CLXN, GSDMC, KLF16, VMAC, ZFAND1, REEP6, ADAM10, BICD2, ATP5F1D, POGLUT2, PLSCR1, LAPTM4B, PRR23C, DHRS12, CENPV, PUF60, TMPRSS9, TMEM65, IPO5, PCMTD1, FAM124A, PTAR1, FSBP, SERPINI2, TADA2A, FNBP1, ZBTB10, MROH5, TOX, PLPP2, ZNF367, SUSD3, UBR5, HABP4, TNFRSF11B, STARD13, TBC1D23, OPRL1, ZNF559-ZNF177, FBP2, MFSD12, SSR3, OR5H6, MRPS31, PIK3CB, TRIB1, ZNF169, KIFC2, CYP7B1, DOLK, GPR171, COMMD2, SLC26A7, DAZAP1, KHDRBS3, SNX16, SACS, ADCY8, ZFPM2, CBLB, UBXN6, BPNT2, VPS28, KBTBD6, RANBP3, ATP8B1, DGKH, BOD1L2, NCBP1, GLE1, PAK2, TRIQK, ZNF7, DAPK3, AARD, CP, BCAS1, PRR20B, HCN2, MOB3A, LRTM3, NDUFS7, TFRC, RSRC1, SMC5, TRPM3, LCP1, EYA1, AK8, MIPEP, LONP1, KLF10, GNG7, PRRC2B, YJU2, XPA, TRPC4, LRRC69, FAM135B, N4BP2L1, BOP1, SPRYD7, DHX36, SCX, SACK1H, RNASEH2B, MRPL13, SBNO2, ATCAY, TRPV2, ZNF287, DNAJC5B, VPS36, ATP7B, TNK2, GOLIM4, GAMT, PIAS4, PCOLCE2, ZDHHC12, GPR20, SHC2, OXGR1, ITGBL1, SLC45A4, TGS1, LNP1, PTPA, GP5, RAD54B, PLPP7, FREM2, MYNN, CYB5A, CIRBP, FGF9, LY6D, PSKH2, MALT1, ECM2, PSPC1, CNGB3, CLDN18, C8orf88, THEM6, RGS20, TSC22D2, TICAM1, EEF1D, CDADC1, C8orf44-SGK3, NMD3, DNAAF11, ZNF560, TEX26, CBY2, SLC10A2, SENP7, GPR180, TNFSF9, PIK3CA, KLF5, STK3, CNBD1, ASH1L, CRYL1, BORA, RNF19A, CFAP95, RGS19, ST8SIA3, CTHRC1, LMLN, WDFY2, LACTB2, MICU2, RGS22, SDC2, GYG1, OR5K4, LACC1, SPMAP2, CA2, COMMD5, PARP10, EXOSC8, GPT, RCBTB2, ADAMTSL5, PABPC1, EFNA2, CIBAR1, GALR1, CMSS1, TMEM64, KCNK9, SUCLA2, RBIS, ZC3H13, ASIP, SLITRK3, EPPK1, ARL11, PPP1R2, ARHGEF26, OR5H15, PEAK3, USP12, STAU2, POLR2K, UBB, ABHD17A, COLEC10, COX6C, IL17D, CPAP, PCNP, COPB2, LSM7, FBXO15, VIRMA, DENND1C, MRAS, ATP6V1H, CYSLTR2, ARHGAP39, PLIN4, SLC51A, AMER2, NCALD, WWTR1, NBN, TBL1XR1, DAP3, MLLT1, GPALPP1, SLA, UQCRB, CDH19, ZDHHC20, IPPK, MAFA, ARMC1, IL12A, HELZ2, DCT, DYNLT2B, CCN4, ATP6V1C1, JRK, DENND3, FBXL12, SLC25A36, TMEM45A, KCNRG, SOX21, ADGRB1, SH3GLB2, NCLN, RIOX2, KBTBD7, TPD52, VPS13B, DLEU7, LHFPL6, CA3, DUS3L, WBP4, PCDH17, CHRNA4, CEBPD, TPD52L2, ABHD16B, JSRP1, RIPK2, EIF5A2, RNF13, TPGS1, MRPL57, ODF1, CNN2, NKAIN3, ZNF706, LNX2, TDRD7, TPP2, FAM174C, FLT1, PLD1, NMRK2, ABRA, LKAAEAR1, CCDC169-SOHLH2, TOR1B, C18orf63, GIPC3, GPC6, GZMM, UCK1, GPR87, A4GNT, CAPS, OR7G2, GPX4, ZHX2, LRATD2, RNF139, CCDC166, CDC34, GTF2F1, TTC19, PFDN4, IMPG2, TNFSF13B, SERP1, ECT2, SERTM1, TNFSF10, CIMAP1D, MYT1, CHAF1A, SLC2A2, TOP1MT, HMGB1, TRAM1, SUGT1, ODF2, GPR160, RCBTB1, GPR12, AADACL2, UBE2V2, SH3GL1, TMEM67, ST3GAL1, ACER1, UTP23, PIP4P2, CREB3L3, DCSTAMP, FAM120A, SHARPIN, NSUN3, ZNF317, MIGA2, HSBP1L1, SERPINB12, COL8A1, PDE7A, XXYLT1, DIS3, RALYL, STAP2, KISS1R, GPR149, POMP, PTPRS, FABP12, ZNF532, UQCR11, RELCH, CPNE3, CCDC54, PLOD2, GTF3A, CCNB2, PTGES, LYNX1, NUP58, TOMM70, LRRC31, PEDS1, KCNG2, EPHA6, MAF1, SLC7A1, OSR2, P2RY12, FAIM, LMO7, PENK, WWP1, RBP1, RXFP4, SLC39A3, TAF2, ZFP41, PCDH8, BDH1, OAZ1, TGDS, SPIDR, SERPINE3, NDUFAF6, RIT1, DHFR2, TCF4, POU5F1B, PRXL2C, BSG, SOX18, PRSS57, PRKCI, FAM91A1, TPT1, CPN2, FAM78A, DIAPH3, ARID3A, NAA16, ZPLD1, GGACT, ZNF846, ZMYM2, GFUS, SPAG1, DPYS, CATSPERQ, RAX2, SEC11C, MINDY2, ZCCHC2, SMAD9, LIPC, PFN2, MUC16, MPHOSPH8, FABP9, SAMD12, WDR49, TSHZ1, TM4SF19, ZNF624, MRPS28, LIG4, CYP7A1, GFI1B, GRP, TMEM212, SLC66A2, SOX14, RPL22L1, HSPH1, CNDP1, RUBCN, PSPN, COG6, TRIM42, CDC14B, CBLN2, DYNC2I2, GPAA1, VCPIP1, NIPAL2, TNFRSF11A, AHCY, SETDB2-PHF11, HEY1, HDGFL2, TLE6, LRRC63, GON4L, OR7D2, KLHL1, NEK3, ARRDC5, FANCC, DIPK1C, FARP1, RABEPK, INTS8, DCLK1, RNF113B, IL7, ZMYM5, ADCK5, UGGT2, FYTTD1, FEM1A, FBXO43, TCF3, ZNF554, CALB1, SLC7A13, ABI3BP, KCTD4, CD70, PIGL, GTF3C4, OR5H14, ALPK2, TG, TMX3, RMDN1, DAOA, HNRNPA1L2, TATDN1, CA13, ZNF217, STX19, WDR18, HNF4G, MELTF, TCF24, RAPGEF1, MED16, ANGPT1, ZFTRAF1, PLEC, GEM, C2CD4C, LIME1, PLPPR3, ADNP2, PDP1, PI15, RPL36, NRTN, SLC25A32, LMNA, SENP5, C9orf57, RP1, CLSTN2, GFM1, MTIF3, SPTAN1, GJB2, C9orf78, LY6E, RUNX1T1, ZNF484, SMIM21, BRCA2, CCDC180, CYP11B2, FER1L6, LYPLA1, CHMP4C, PTCH1, ZNF555, SERP2, NAPRT, EEF1A2, ATP9B, PALM, PCDH9, GJA3, CLYBL, ZFR2, OPRK1, SLC15A1, ERICH6, CNMD, ZC2HC1A, TBC1D13, SERPINB2, RBP2, ARHGAP45, RPL21, PRR20C, EBPL, XKR9, ITM2B, ST18, POP1, ALG11, AOPEP, ELANE, DACH1, EBAG9, TIMM21, R3HDM4, LXN, ZNF707, PLEKHF2, MEX3A, GSX1, DUSP14, SLC39A4, URAD, ASB6, OSGIN2, SKA3, MROH6, KYAT1, NSMAF, TCEA2, SLURP2, CRISPLD1, STMN3, KCNAB1, CCDC144A, NDUFB9, TP53INP1, ARC, BHLHE22, KL, UTP14C, LRCH3, PHF20L1, RFX2, TUBB4A, RARRES1, ALKBH7, PRR23B, POLI, WDR7, RPL30, PHLPP1, CEMIP2, HLTF, MUC4, MTERF3, ABCC4, MATK, CRYBG3
